Paper: PMC11282596 (part 3 of 3)
Gene lists read by software from the paper's tables and supplementary files (Rummagene). Names were converted to human gene symbols, whatever the organism studied; row order is not kept.

Column: 12885_2024_12658_MOESM6_ESM.xlsx-Sheet1-Unnamed_1
Genes (7): BMAL1, CALM1, MAP1B, RBPMS, SLC35D4, SMAD1, SOX4

Column: 12885_2024_12658_MOESM6_ESM.xlsx-Sheet1-Unnamed_2
Genes (93): ADNP, AGO4, ANKRD46, BCL7A, BMPR2, BTG2, CBX4, CCL1, CCL20, CDC25A, COL4A1, CPEB3, DUSP8, EPHA4, FASLG, FBXO11, FRS2, GID4, GLCCI1, HIPK3, HNRNPK, IL12A, IL6R, JAG1, JPH1, KBTBD6, KLF5, KLHL15, KLHL42, KRIT1, LIFR, LRRC57, MAP2K3, MAP3K1, MBNL1, MEF2C, MSH2, MTMR12, NAA50, NFAT5, NFIA, NFIB, NTF3, OLR1, OSR1, PAG1, PAN3, PBRM1, PCBP1, PDCD4, PELI1, PIK3R1, PLEKHA1, PPP1R3B, PRKCE, PURB, RALGPS2, RASA1, RASEF, RASGRP1, RECK, RMND5A, RP2, RTN4, SATB1, SCRN1, SESN1, SKP2, SLC16A10, SMAD7, SOWAHC, SOX5, SPRY1, SPRY2, ST6GAL1, STAG2, STAT3, SUZ12, TESK2, TET1, TGFB2, TGFBI, TIAM1, TIMP3, TMEM170A, TNPO1, TNRC6B, UBR3, VASH2, WWP1, YOD1, ZCCHC3, ZNF367

Column: 12885_2024_12658_MOESM6_ESM.xlsx-Sheet1-Unnamed_3
Genes (56): ABCE1, ARID2, ATM, BCL7A, BMI1, CADM2, CASK, CLOCK, CNNM3, CREB1, DLX5, DUSP5, E2F3, EDNRA, FOXK1, GXYLT1, IGFBP5, IL24, KHDRBS1, KIF2A, KLHL15, LASP1, LCOR, MAFK, MAPK8, MBNL1, MCTP1, MSI2, NAA30, NETO2, NFYA, NUCLEOLIN, NUFIP2, PIK3CA, PRICKLE2, PRKCA, PXDN, RAPGEF1, RASAL2, RLIM, SLC39A9, SMAD9, SMURF2, SNAI2, SOCS6, SRC, TBCEL, TCF4, TRIM71, TRPS1, TSC22D2, VGLL4, ZEB1, ZEB2, ZMYM2, ZNF148

Column: 12885_2024_12658_MOESM6_ESM.xlsx-Sheet1-Unnamed_4
Genes (10): BRAP, BTG2, CREB5, DMRT2, PRKX, SHMT1, TRIM21, TSC22D2, VAMP3, WIPF2

Column: 12885_2024_12658_MOESM6_ESM.xlsx-Sheet1-Unnamed_5
Genes (10): ACBD3, DDHD1, ERI2, GAN, MRPS5, PTP4A1, RBFOX2, SHOC2, TBC1D8B, YWHAE

Column: 12885_2024_12658_MOESM6_ESM.xlsx-Sheet1-Unnamed_6
Genes (7): AIDA, BCL2L11, CAPN1, EFHD2, MED13, TIPARP, VEZF1
